Paper: PMC6032642
Gene lists read by software from the paper's tables and supplementary files (Rummagene). Names were converted to human gene symbols, whatever the organism studied; row order is not kept.

Column: SCI2018-1943980.nxml--Marker
Caption: EDTA-anticoagulated whole blood specimens were stained by using panel of mouse anti-human monoclonal antibodies (**Table 1**)  Characteristic of used monoclonal antibodiesCD14CD16CD34CD45CD133CD235aCD309
Genes (6): GYPA PTPRC PROM1 CD14 KDR CD34
